Paper: PMC4475836
Source: Rummagene, which extracts columns of genes from supplementary tables. Genes are given as human symbols even where the study used another organism, and not in the table's order.

Column: main.nxml--B_no
Caption: matrices (F1–F9) followed first order release kinetics with n-values ranging from 0.463 to 0.544 (**Table 4**)  Model fitting of in vitro drug release study for determination of mechanism and kinetics of drug release(R2)F∗ = ko × tF1F2F3F4F5F6F7F8F9
Genes (7): ATP5PF, F2, F3, F5, F7, F8, F9
